Gene lists read by software from the paper's tables and supplementary files (Rummagene). Names were converted to human gene symbols, whatever the organism studied; row order is not kept.

Genes (124): CKB, CA7, SPARC, CKS2, CNN1, GPX2, VSNL1, PRKACB, HSPE1, FCGBP, GCG, SELENBP1, HMGB1, CHGA, BCAS1, GGH, KRT20, MYL9, IMPDH1, CCNB1, FHL1, CSE1L, PYCR1, GTF3A, MUC2, SOX9, COL3A1, HMGCS2, CXCL9, ADH1C, THBS2, FABP1, GUCA2A, CEACAM1, ETV4, S100P, PGM1, SECTM1, PCNA, VIPR1, CA1, MMP1, FN1, CCL19, ANPEP, WEE1, CA2, CLEC3B, UBE2C, CES2, ADH1B, COL11A1, GDF15, CDH3, CBX3, RAN, NEK2, NME1, NOS2, CXCL3, SRI, S100A9, LDHB, SELENOP, PYY, ACAA2, SPIB, MALL, LCN2, FXYD3, ATP5F1A, CA12, TOP2A, EIF3B, COL1A2, CDC25B, TST, MMP11, CD44, MMP12, HSD17B2, RBM12, HSP90AB1, MYH11, SOX4, IFITM1, CXCL2, ABHD2, HSD11B2, ADH1A, SLC26A2, SULF1, MGLL, CCT3, HPGD, IRAG2, DPEP1, CEACAM7, SNRPB, IMPDH2, AZGP1, SORD, CCNB2, ENTPD5, PLAAT3, TGFBI, GPA33, SST, AHCY, CA4, MYLK, COL1A1, MT2A, UGT1A6, PRKDC, TKT, GAPDH, HNRNPA1, STC1, CFD, MMP3, KLF4, SLC26A3, CTSH
Column: msb201244-s9.xls-Sheet1-Unnamed_0
Caption: Supplementary Table 8 Transcriptomics vs this study

Genes (16): NUCKS1, HMGA1, HMG20A, HMGB1, GTF3C4, TCEA1, HDAC1, HDAC2, UBTF, GTF2F2, GTF2I, GTF2H4, GTF2E1, GTF2H2, HMGB2, HMGN1
Column: msb201244.nxml--Gene
Caption: Among these, cell-surface proteins are particularly attractive because they may be targeted by antibodies. **Table III**  In cancer upregulated plasma membrane proteinsGPCR5ADPEP1PALM3SLC2A1SLC7A5MC1RCNN2SLC3A2TNS4MFI2GPR56ADI1EPS8VWFLYNEXOC4PKN1FAT1PTK2SLC1A5JPH1SDCBPPRKCIRHOBEEA1A4;AD1;APPTFRCSLKDIAP1GPHLY75PACSIN3PPLALCAMGBP1

Genes (33): DPEP1, FAT1, JPH1, RHOB, GPHN, SLC7A5, PALM3, GBP1, PPL, PTK2, PACSIN3, MELTF, SLC1A5, GPRC5A, EXOC4, EPS8, SDCBP, LYN, CNN2, ADGRG1, VWF, TFRC, TNS4, PRKCI, ALCAM, ADI1, EEA1, SLK, LY75, PKN1, SLC2A1, MC1R, SLC3A2
Column: msb201244.nxml--Gene_names; msb201244.pdf-15-Gene_names

Genes (44): UGDH, SLC25A5, APOA1, RPSA, HSPB1, TRAP1, PDIA3, SERPINA1, VIM, PRDX1, TF, CA1, MYL6, EEF2, FGB, LMNB1, HP, AHCY, GSN, PPA1, SDHA, GAPDH, SELENBP1, MYL9, PKM, SYNCRIP, ENO1, TPM2, CTSD, ANXA5, CNN1, CAPG, ALB, NME1, VIL1, KRT8, S100A9, CKB, ANXA3, RRBP1, TPT1, PSME3, ANXA4, HNRNPF
Column: msb201244-s11.xls-Sheet3-Unnamed_0
Caption: Supplementary Table 10 Proteomics vs.this study

Paper: PMC3472694
